Paper: PMC11176649 (part 1 of 2)
Gene lists read by software from the paper's tables and supplementary files (Rummagene). Names were converted to human gene symbols, whatever the organism studied; row order is not kept.

Column: mmc2.xlsx-GSE24379-Supplement2_High_and_low_express_gene_sets_obtained_from_the_interventional_datasets
Genes (365): ACAP1, ACKR3, ADHFE1, ADO, AGAP1, AHNAK, ALDH3B1, ALDH6A1, AMOT, ANAPC13, ANKMY1, ANKRD49, ANXA1, AP1S2, AP4M1, APOBEC3G, APOE, ARHGAP35, ARMH4, ARPP21, ASB9, ATP5F1E, ATP6V0A1, ATP6V1B1, BBS1, BCOR, BEST4, BIRC2, BIVM, BNIP2, BRD4, C18orf21, C1orf56, CACNA1E, CADPS, CALCOCO1, CALM2, CASP5, CD46, CDHR1, CDK6, CDKL3, CDKN2C, CEP20, CHD8, CHMP5, CLIP3, CLK3, CLRN1, CNR2, COX7A2, COXFA4L3, CRBN, CSTA, CTSB, CWC15, CXCR5, CYBRD1, DAPK1, DCAF12, DCTN1, DDIT3, DEFA1, DENND2D, DHRS9, DKK4, DNAJB2, DNAJC1, DNASE1L1, DPP8, E2F2, E2F3, EDN1, EFHC1, EPB41, EPO, ERC1, FAAH, FAM20C, FAM8A1, FATE1, FBXL3, FBXO32, FBXO8, FGB, FGG, FOXJ3, FSCN2, GAB2, GABARAPL2, GARNL3, GARRE1, GBP1, GEM, GFI1, GGT6, GLYATL2, GOLGB1, GOPC, GPC5, GPR183, GPX1, GRM1, GSG1, GSTA4, H2AC13, H2AC25, HAVCR2, HEMGN, HIVEP1, HLA-DPB1, HNRNPLL, HTR3E, IFI6, IFIT1, IGF2BP2, IGSF21, IGSF6, IKBKE, IL12B, IL13RA1, IL17RD, IL6, INTS7, IQGAP3, IRF7, ISG15, JARID2, JCHAIN, KATNA1, KCND1, KCNH5, KCNJ16, KCNQ5, KDM6A, KIF6, KLF15, KMT5B, LAMP5, LARP7, LEMD3, LRRC37B, LRRC75A, LYNX1, LYRM2, MACROD2, MACROH2A2, MAFB, MAML3, MAP2K6, MAPK14, MAPK8IP3, MCF2, MDFIC, MGA, MGAT4A, MMP28, MOB1B, MPZL2, MRAP, MRO, MROH8, MRPL33, MRTFB, MT1F, MTF2, MTPN, MTSS1, MYCBP2, MYL4, N4BP2L1, NAGK, NAV1, NBR1, NDUFAF6, NDUFS4, NEK3, NFIA, NFKBIA, NGFR, NKIRAS1, NKX2-1, NKX2-3, NLGN1, NME1, NMRK1, NOL4, NOL4L, NPHS2, NPPB, NTN1, NUCB2, ORC4, OS9, OSBPL11, P2RX4, P2RY14, PCDHA6, PCM1, PDE3B, PDE6B, PEX2, PGAP1, PGBD3, PHETA1, PHF20, PHF3, PI4KA, PIGL, PIK3R3, PIWIL4, PKD2L2, PLCD1, PLD5, PLIN4, PLPP3, PLS3, PNISR, PNLIPRP2, POLI, POLR3GL, POU5F1, PPIL3, PPP2R5C, PRDM10, PRDM6, PRG2, PRICKLE1, PSG4, PTPRC, PTPRO, RAB23, RAB29, RAB33B, RAB36, RAB6A, RAF1, RAP2C, RAPGEF3, RAPGEF4, RARRES2, RASA1, RASGRP4, RBM5, RBP2, RCBTB2, RELN, RESF1, RGS2, RHCE, RNASE6, RND1, RNF111, RNF13, RNF19A, RNLS, RPL41, RPS6KA5, RTN4RL2, RTRAF, SAMHD1, SCGB3A1, SCN2A, SEC31B, SELENOP, SEMA3E, SGCB, SH3BGRL, SH3TC1, SH3YL1, SHROOM1, SLC10A1, SLC16A8, SLC17A4, SLC17A8, SLC22A14, SLC25A12, SLC33A1, SLC35B3, SLC35G2, SLC39A10, SLC39A8, SLC71A1, SLCO1A2, SMAD3, SNAPIN, SNX14, SNX21, SPATA17, SPATA2, SPTA1, SREK1IP1, STAG2, STAP1, STATH, STX5, STXBP3, SULT1B1, SURF1, SVIL, SYNE1, TAAR5, TBC1D2, TBR1, TFPI, THUMPD1, TIGD2, TIMP2, TMEM14C, TMEM74B, TOP2B, TP53INP1, TPP1, TPT1, TREM2, TRIM24, TRIM38, TRIM8, TRIP4, TSC1, TSC22D2, TSPYL5, TUBA1A, UBE4A, UGT2A3, UGT2B28, UNKL, UPF2, UQCRH, USO1, USP15, USP8, VAV3, VCPIP1, VEZF1, VPS13B, VSIG4, WDFY4, WDR45, WWOX, XIAP, YBEY, YPEL1, ZBED2, ZC2HC1A, ZC3H7B, ZCRB1, ZFHX3, ZFP36, ZFYVE16, ZMYND8, ZNF133, ZNF248, ZNF277, ZNF285, ZNF292, ZNF33A, ZNF407, ZNF439, ZNF544, ZNF580, ZNF621, ZNF670, ZNF671, ZNF703

Column: mmc2.xlsx-GSE24379-Unnamed_6
Genes (635): AAR2, AARS1, ABI2, ACAD9, ACADVL, ACAT2, ACTN1, ACTR3, ACTR3B, ADGRD1, ADGRF5, ADH6, ADPRS, AGGF1, AIMP2, AKAP1, ALB, ALDH5A1, ALDH7A1, ALKBH5, ALKBH8, ANGEL1, ANKRD12, ANKRD35, AP3M1, AP4B1, AP4M1, APEX1, APIP, ARF3, ARHGAP22, ARID3A, ARIH2, ARL1, ARL6IP6, ASB17, ASNSD1, ATAD3A, ATG7, ATP11A, ATP1B3, ATP2A3, ATP6V0D1, ATRN, AURKC, AVEN, B3GALNT1, B3GALT6, B4GALT3, BATF, BEND3, BEND4, BID, BOLA3, BRCA1, BRD1, BRD9, BRF1, BUD31, C11orf24, C12orf43, C8orf33, CABLES1, CALM1, CALR, CALU, CAMKK2, CANX, CAPRIN1, CARD9, CATSPER2, CCDC125, CCDC34, CCL28, CCNB1, CCND3, CCNE1, CCNI, CCT3, CCT5, CCT7, CD320, CD3D, CDC16, CDC23, CDC25B, CDC25C, CDC37, CDC45, CDH5, CDK10, CDK5, CDK8, CELF1, CENPF, CENPW, CERS2, CFL2, CHAC2, CHD7, CHD8, CHID1, CHRNA5, CHST12, CHTOP, CIAO1, CIAPIN1, CLN6, CLPB, CLPTM1L, CMTM3, CMTM7, COLGALT1, COMMD9, COPS3, COQ2, CPQ, CPSF1, CPSF6, CRTC3, CRY2, CRYBA4, CSK, CSNK2B, CSRP1, CSTF3, CTNNBIP1, CTR9, CTSG, CTTN, CYB5A, CYRIB, DAP3, DBNDD2, DCPS, DCTN5, DDRGK1, DDX18, DDX23, DDX31, DDX39A, DDX46, DEAF1, DEFB126, DHX32, DHX35, DICER1, DIPK1B, DLST, DNAJB6, DNMT3B, DNPH1, DOCK6, DOP1B, DPAGT1, DPYSL2, DR1, DTL, DTNBP1, DTYMK, DUSP14, DUSP6, DYNC1LI1, DYNC1LI2, EBAG9, EBP, ECHS1, EDC4, EFS, EHMT2, EIF1AX, EIF3B, EIF4EBP1, EIF4EBP2, EIF4ENIF1, EIF5A, ELK1, EME1, EMG1, ENDOG, ENSA, ENTPD6, ESPL1, EXO1, EXOSC8, F12, FADS1, FAH, FAM114A2, FAM216A, FAM217A, FANCG, FANCL, FBXO3, FEM1A, FEM1C, FLOT1, FOXM1, FSD1, FTSJ3, FXN, GALNT11, GART, GATA4, GATB, GBP4, GCA, GCAT, GCSH, GIT1, GLOD4, GLRX5, GLS, GMDS, GMNN, GNB5, GNG8, GOLGA3, GOT2, GPAA1, GPBP1L1, GPHRA, GPT2, GPX7, GRB2, GRIPAP1, GRPEL1, GRWD1, GSS, GTF2I, GUF1, GYPC, H3-3B, HADH, HARS2, HBM, HENMT1, HERC1, HERPUD2, HES7, HIF1A, HILPDA, HK1, HLA-B, HM13, HNRNPA2B1, HSP90AB1, HSPA4, HSPA5, HUWE1, HYOU1, IARS2, ICMT, IDE, IDH3A, IDH3G, IDI1, IFNGR1, IL12RB2, IL16, IL1RAP, IMP4, INPP1, INPP5E, INTS2, IRAK1, ITGB1, ITPK1, KCNN1, KCTD10, KCTD6, KIF15, KIF27, KLC1, KLHDC4, KMT5A, KNTC1, KPNA1, KPNB1, LACTB2, LARP4, LARP4B, LDHB, LDHC, LDLRAP1, LGALS3, LIG3, LIMD1, LONP1, LOXL2, LRP3, LRP8, LRRC8D, LRRFIP1, LRRN3, LRRTM4, LSS, LYRM4, MACROH2A1, MAGOH, MAMDC4, MAP2K2, MAPK1, MAPRE1, MAPRE2, MARCKSL1, MARK1, MARS2, MASP2, MCRS1, MEAF6, MED15, MELK, MESD, MESP1, METTL5, MICU2, MIOX, MKKS, MMAB, MND1, MPHOSPH6, MPV17L2, MRM2, MRM3, MRPL28, MRPL34, MRPL36, MRPL58, MRPS16, MRPS2, MRPS23, MRPS26, MRPS5, MSANTD2, MSN, MTAP, MTMR1, MTPAP, MTRR, MXD1, MYBL2, MYH13, MYO1F, NAA10, NAB1, NAGK, NAXE, NCAPH, NDC1, NDUFA6, NDUFAB1, NDUFS3, NFYC, NHP2, NIT1, NOC3L, NOL7, NPM3, NPTN, NPVF, NQO2, NR2F6, NRM, NSD2, NSMF, NTRK1, NUDT16L1, NUDT5, NUDT8, NUP35, NUP62, NUP93, NVL, OAS3, OAT, OGFOD2, OXCT1, PAFAH1B1, PAK1, PANX1, PARK7, PARP2, PARVB, PARVG, PCED1A, PDIA5, PECAM1, PFAS, PFDN1, PFDN2, PFKM, PFKP, PHACTR2, PHC2, PHC3, PIAS1, PIGQ, PIGW, PIM3, PITPNB, PLA2G12A, PLA2G15, PLA2G4C, PMS1, PMS2, POLDIP3, POLE3, POLR2A, PON2, POP4, PPHLN1, PPIE, PPIL2, PPM1D, PPME1, PPP6C, PPP6R1, PQBP1, PRKAG1, PRKRA, PRPF31, PRPF38A, PRRC2A, PSMB1, PSMB2, PSMB4, PSMB8, PSMD14, PTK2, PTP4A2, PTPRA, PXK, PYCR2, QPCT, QSOX2, QTRT2, RAB14, RAB22A, RAB5B, RABGGTA, RABGGTB, RACGAP1, RAD51, RAD51AP1, RAD51C, RASGRP2, RBM18, RBM28, RBM3, RFWD3, RGS12, RHOG, RHOQ, RIDA, RNF139, RNF141, RNF20, RNF44, RNPS1, RPA2, RPF1, RPF2, RPIA, RPL9, RPP40, RPRD1B, RRM2, RSPH6A, RSU1, RTN3, RUMY1, RUNX1T1, RUSC1, RUVBL1, RYK, SAMM50, SAP130, SCLY, SCN5A, SCRIB, SDHB, SDHC, SDHD, SEH1L, SEMA4C, SENP5, SERF2, SERPINB6, SET, SF1, SF3B5, SFSWAP, SFXN1, SFXN4, SH3BGRL3, SHMT1, SIK2, SKA3, SLBP, SLC12A9, SLC25A11, SLC25A3, SLC25A39, SLC27A2, SLC29A1, SLC29A2, SLC33A1, SLC35B4, SLC5A6, SLC71A2, SLF2, SLMAP, SMAP2, SMARCC1, SMCO4, SMG6, SMU1, SNCA, SNF8, SNIP1, SNRNP70, SNRPC, SNTB1, SNU13, SNX19, SPCS1, SPG21, SPINT1, SQLE, SRRT, SS18L1, SSR1, SSRP1, SSU72, ST3GAL3, STAT2, STK25, STT3A, STUB1, STX10, SUDS3, SUMF2, SUPV3L1, SURF4, SVIL, SYTL1, TADA3, TAF11, TAF15, TAF9, TALDO1, TAMM41, TAP1, TBC1D32, TBP, TFPT, THOC3, THOP1, TIMELESS, TIMM10, TIMM17A, TINF2, TM7SF3, TMEM141, TMEM147, TMEM184B, TMEM9B, TNFRSF11A, TOMM20, TOR1B, TOR3A, TPR, TRHDE, TRIM22, TRIM65, TRIP12, TRIP13, TRMT2A, TRMT6, TRNT1, TSHZ1, TSPAN17, TTF1, TTLL12, TUBB6, TUSC2, TWF1, TWNK, TXNDC11, TXNDC15, U2AF1, UBASH3B, UBE2J1, UBE2T, UBFD1, UCHL1, UCK2, UQCC2, URB2, UROS, USP12, USP18, USP20, UTP14A, UTP3, UXS1, VAC14, VDR, VPS11, WDHD1, WDR37, WDR75, WFDC12, WRNIP1, WWC1, XBP1, XKR8, YEATS4, YWHAH, ZBTB40, ZBTB44, ZDHHC13, ZEB1, ZFP36L2, ZFP90, ZNF202, ZNF468, ZNF511, ZNF512, ZNF562, ZNF605, ZNF629, ZNF875, ZPR1

Column: mmc2.xlsx-GSE97552-Unnamed_10
Genes (33): ARMCX5, BIRC5, BTLA, CAVIN4, CD24, CLEC4C, CRISP2, DNASE1L3, FBXO16, GARIN1A, GLB1L2, GPNMB, H2BC13, HOXA1, LANCL3, LHFPL6, LILRA4, LTB, LY6G5B, NDN, NPY, PIERCE2, PLEKHB2, POU2AF1, SIT1, SMAGP, ST8SIA1, STAT5A, SUMF1, SYDE2, TMEM31, UFC1, VPREB1

Column: mmc2.xlsx-GSE130614-UPGENES
Genes (291): ABCG1, ACVRL1, ADAM11, ADAMTS1, ADGRE2, ADORA1, AFDN, AGTRAP, AHNAK, ANXA5, AQP3, AR, ARAP3, ARHGEF25, ARMCX4, ARRDC4, ASIC1, B4GALNT4, BCAR1, BCL6B, BHLHE40, BST2, BTG2, C1QTNF1, CACFD1, CAPG, CCL1, CCL13, CCL2, CD101, CD276, CD40, CD52, CD69, CD70, CD9, CDCP1, CDKN1C, CDR2L, CELF3, CERS1, CHD5, CHGB, CHRM3, CHST15, CLIP3, CNIH2, COBLL1, COL27A1, CRACR2B, CREB5, CRIP2, CST6, CYP1A1, CYP2S1, DAB2, DDR1, DOCK6, DOK2, DPYSL3, DYNC2H1, EHD2, EHD4, EPAS1, ESAM, ETV5, EVA1B, EXOC3L2, EXOC6B, FAM131B, FAM209B, FAM43A, FGFR1, FGFR3, FOXC1, FUT1, FXYD6, GABBR1, GALNT8, GATA3, GCNT4, GDF15, GDF3, GFRA3, GIMAP8, GIPC3, GJC2, GNG11, GNS, GP1BA, GPRASP1, GPRC5C, GRAMD1B, GRAP2, GSTM3, GYPE, GZMB, H1-0, H2AC6, HAS1, HELZ2, HFE, HLA-DQA1, HLA-F, HMOX1, HOXB2, HOXB5, HOXB6, HS6ST2, HSPB1, ID1, ID2, ID3, IFITM3, IGF2R, IGFBP4, IGLON5, IL10, IL10RA, IL13RA1, IL18R1, IL27RA, IL2RA, IL36R, INHBA, IRX3, ITGA1, ITGA3, ITGA5, ITGA9, ITGAM, ITGB5, IZUMO4, JCAD, KCNK17, KCNK6, KIF3A, KIFC3, KRT19, KRT79, LGALS12, LILRA5, LILRB1, LILRB2, LINGO1, LOX, LRRC2, LRRC4B, LST1, LTB, MAP1B, MAPK11, MCEMP1, MDGA1, MDK, MFAP3L, MILR1, MIXL1, MMP14, MMP15, MMP9, MOB3B, MPIG6B, MPZL3, MYO10, MYO1D, MYO7A, NABP1, NAV1, NCR3, NDRG2, NEFH, NLRP1, NMUR1, NPDC1, NPEPL1, NRGN, NRSN2, NTNG2, NTRK1, OPTN, P3H3, PALLD, PC, PDE2A, PDE4A, PDGFRB, PDLIM2, PGGHG, PHLDA1, PHLDA2, PLAAT3, PLAT, PLCD3, PLEKHG3, PLXNA1, PLXNA4, POU2F2, PPFIBP1, PPIC, PPP1R16B, PRAF2, PRDM16, PRR5L, PRXL2A, PTGES, PTMS, PTPN14, PTPRD, PXDC1, PXDN, QPCT, RAI14, RELB, RHOB, RHOC, RRAD, RRAS, RSAD2, S1PR1, SASH3, SCAMP5, SCN9A, SDC1, SERPINE1, SERPING1, SFXN3, SGSH, SH2D2A, SIGLEC14, SIMC1, SIPA1L1, SLC12A5, SLC25A23, SLC2A3, SLC2A8, SLC4A11, SLCO2B1, SLFN5, SMAGP, SMARCA1, SNPH, SOCS3, SORT1, SOX13, SRC, STC1, STC2, STON2, STX1A, SULT1A2, SVOPL, SYP, SYTL4, TAMALIN, TANC1, TBKBP1, TBX21, TCF15, TGFB1I1, THBS1, TIAM1, TM4SF1, TMCC3, TMEM158, TMEM176A, TMEM273, TMEM37, TMEM51, TNF, TNFRSF21, TNFRSF9, TNNT1, TRIM7, TRNP1, TSC22D3, TSHZ3, TSPAN9, TYMP, UNC13A, UNC5B, VDR, VGF, VWA5A, WFS1, WT1, ZCCHC18, ZG16B, ZNF462, ZNF467, ZNF503

Column: mmc2.xlsx-GSE130614-DOWNGENES
Genes (96): ABCB10, ACAA2, ACSM3, ACTL10, ACY3, AHRR, ALDH3B1, AMMECR1, APOLD1, ASIC4, ASNS, BAHCC1, BICD1, BLTP3A, BRCC3, C19orf12, CAPRIN2, CAT, CBX2, CEBPD, CFAP97, CFL2, CHAMP1, CISD3, CLC, CTSG, CTTN, DENND1A, DENND2D, DUSP1, DUSP14, DUSP2, EMP3, ERI1, F8A1, FGR, FKBP5, GNG5, GNPDA1, GTF3A, H6PD, HAGHL, HAL, HES1, IGFBP7, IRF8, ITPK1, KBTBD11, KCNAB2, KLF10, LPIN2, LSM14B, MAST2, MCUR1, MS4A2, MS4A3, MSANTD3, MTHFD1L, NLN, NOTCH1, NREP, ODC1, PGM1, PHC2, PLAC8, PPM1M, PRNP, RAN, RASSF2, RHOU, RIMKLB, RNASE2, RTL10, SERPINB10, SERTAD2, SIRT1, SLAMF7, SLC12A2, SLC25A33, SORD, SPIN4, SRGN, STK39, TARBP1, TMEM123, TMEM187, TMEM70, TOP1MT, TP53BP2, TRAM2, TRPM7, TSPAN5, TUBB2B, ZFPM1, ZNF493, ZNF69

Column: mmc2.xlsx-GSE153912-UPGENES
Genes (153): ADAM12, AK4, ALDH1L2, ANKRD18B, APBB2, ASPHD2, ASS1, ATP13A4, BNIP3, CA2, CALD1, CAV1, CBS, CD48, CD5, CHN1, CLEC1B, CNNM1, COBLL1, CPNE7, CREB5, DGKH, DGKI, DPP4, DPYSL3, DTX4, EGLN3, FAM81A, FCGR1A, FCGR2B, FGD2, GAL, GALNT18, GASK1B, GLB1L2, GPR65, GRTP1, GZMH, HLA-DQA2, HLA-DQB2, HNMT, HSPA4L, HTR7, IL7R, KCNE1, KCNK10, KCNS3, KCTD12, LIN28B, LRRK2, LRRN3, MAP3K21, MARCHF1, MCOLN2, MOB3B, MS4A14, MT1G, MT1X, MYO1B, MYO1E, MYOM1, NEO1, P3H2, PEG3, PID1, PLXNA1, PLXNA4, POLR3G, PPARGC1B, PPM1J, PRR15, PRTG, PTH2R, PTPRJ, PYGM, RAB30, RAB37, RAB6B, RBM47, RBPMS2, RENBP, RGS9, RHBDF1, ROBO1, RSAD2, RYR2, SAMD14, SDSL, SEMA4F, SEPTIN4, SERPINE1, SFRP5, SGK1, SIGLEC15, SIT1, SKAP1, SLC1A3, SLC22A17, SLC2A10, SLC7A11, SLC8A1, SLC8A3, SLFN5, SMIM5, SMPD1, SNX25, SOX18, SPSB1, ST14, STEAP4, STOX1, STXBP6, TEAD4, TERT, TEX15, TGFB1I1, THNSL2, TIFAB, TIGAR, TIPE3, TLDC2, TLE1, TLR10, TMEM108, TMEM150C, TMEM163, TMEM200A, TMEM52B, TMEM98, TMSB15A, TNFRSF19, TNFRSF1B, TNFSF14, TNNI2, TPSAB1, TPSB2, TPSD1, TPST1, TUBA4A, UBA7, UBXN10, UGCG, USP18, UST, VMAC, VWA5A, VWF, WNT11, YPEL3, ZBTB20, ZDHHC15, ZFPM2, ZNF469

Column: mmc2.xlsx-GSE153912-DOWNGENES
Genes (91): ABCC3, ABCG1, ABTB1, ACE, ACOT4, ADHFE1, ADRA2A, ALAS2, AMZ1, APBB1, APOBEC3B, BAALC, C10orf105, C1orf226, C20orf203, CA1, CACFD1, CAVIN1, CCL23, CCND1, CCRL2, CD276, CD82, CDKN2C, CDKN2D, CFAP210, CHL1, CNTNAP2, COL2A1, COL6A1, COL6A2, CPAMD8, CR1L, CRHBP, CTSF, CTSW, CYTL1, DBNDD1, DCHS1, DDAH2, EFCC1, EFEMP2, ELN, EMCN, ENO2, EXOC3L2, F2RL3, FAM43A, FCER1A, FXYD6, GATA2, GATA3, GGTA1, GIPC3, GMPR, GPC1, GPRASP1, H2AC6, HBA2, HES1, HOXB2, HSD17B14, IQSEC3, ITGA2B, ITGA8, KIF3C, KIFC3, KRT1, LBH, LMO7, LPAR5, LRRC32, LRRN1, MFAP2, MMP28, MPL, MSS51, MYCN, MYEOV, NDST3, NHLRC4, NPM2, NRBP2, NTRK1, NYNRIN, PDE6G, PIK3R6, PIMREG, PLAAT4, PLAT, PLEKHB1

Column: mmc2.xlsx-GSE181059-UPGENES
Genes (49): ADGRG5, B3GNT7, BCL2L10, CCL1, CCR6, CD2, CD3E, CD7, COCH, CRISP2, CTSE, CTSV, DSEL, DUSP4, EPHB3, FGFBP2, FLT1, GNLY, GPR84, GZMA, INAVA, ITGA6, KIF5C, KLRB1, LRRC9, LTB, MYL11, MYO18B, MYOM1, MYORG, NRG4, NRXN2, PCDHGC4, PCSK5, PLCH1, PPP1R27, PTGIS, PTPN13, RASD1, ROPN1L, RUNX3, SHC4, SLC6A13, SMAD9, SP7, SRGAP3, TBX21, XIRP1, ZNF683

Column: mmc2.xlsx-GSE181059-DOWNGENES
Genes (180): ABCC3, ACKR2, ACRBP, ADD2, ADGRE3, ADGRV1, ADRA2A, AKAP4, ALDH1A2, APOE, AQP2, AR, ARHGAP6, ARHGEF11, ATP1B4, ATP8A2, ATP8B1, AXL, BAALC, BCL6B, C5AR1, C5AR2, CA2, CASS4, CATSPER1, CAV1, CCDC102B, CCL2, CCR4, CCRL2, CD36, CD4, CD40LG, CD79B, CDC42EP4, CDCP1, CH25H, CKB, COL15A1, COL8A1, CORO2B, CR1, CR2, CRLF2, DEPTOR, DHRS9, DLC1, DUOX2, ECM1, EHD2, EHD3, ELOVL7, ENPP3, EPAS1, EPN2, ESAM, F2RL2, F2RL3, F5, FAM124A, FAM171A1, FAM174B, FLNB, FOXL1, GALNT5, GBP4, GJA1, GNA11, GNG4, GP1BA, GP6, GRAP2, GYPA, HAS1, HBA1, HBA2, HEY1, HGD, HK3, HMCN1, HSF5, ID2, IGFBP4, INHBA, IQSEC2, ITGA11, ITGAM, ITGB3, ITGB5, ITK, KCNH2, LEPR, LGALS12, LGALSL, LRRC4B, LTF, LXN, MAF, MANSC1, MARCHF3, MCAM, MPIG6B, MRAP2, MTSS1, MYCT1, MYEOV, NCOA7, NID1, NNAT, NR5A2, NTRK1, NTS, OSBP2, OSBPL6, P2RX5, PDE2A, PDGFB, PDLIM4, PDPK1, PEAR1, PHLDA2, PIMREG, PIP4P2, PLAT, PLCL1, PLVAP, PLXNC1, PNOC, PTGIR, PTPRB, RAP1GAP, RASAL2, RMND5B, ROR1, RSAD2, RYR1, S1PR1, SAMD14, SAMD4A, SCIN, SDC3, SEC14L2, SELP, SEMA6A, SERPIND1, SFRP5, SLC4A4, SLC6A19, SLC7A8, SLCO2B1, SMAD3, SNPH, SOX13, SP6, SPIRE2, SPOCK1, STAP1, STRIP2, TBXA2R, TENM2, TGFB1I1, THBS1, TKTL1, TLCD4, TM4SF1, TMCC2, TMEM158, TMEM163, TMPRSS13, TMT1B, TNFAIP6, TNS4, TUBB1, VEGFA, VEPH1, VGF, WNT11, WWTR1, ZG16B, ZYG11B

Column: mmc3.xlsx-Sheet1-Supplement3_The_intra-intersection_results_between_non-interventional_datasets_GSE24231_GSE107497_and_GSE125345
Genes (234): ABCA13, ABCA5, ABCC1, ABCC5, ABHD13, ABLIM2, ABO, ACBD5, ADAM10, ADAM9, ALG10, ARHGAP21, ARHGEF12, ARL5B, ARRDC4, ATP10D, ATP7A, B4GALT6, BLZF1, BMPR2, BTAF1, C4orf46, C9orf72, CALCRL, CASK, CASP8AP2, CD2AP, CDC50A, CDH9, CENPK, CEP120, CEP41, CFH, CHM, CILK1, CKS2, CLIC2, COBLL1, COX10, CSTL1, CTSO, CUL3, CXCL8, CYSLTR1, DLG1, DMXL1, DMXL2, DNAJA3, DPY19L4, DPYD, DYNC2I1, DYNLT5, F2RL1, FAM135A, FCHO2, FEM1B, FEM1C, FIG4, G0S2, G2E3, GAB1, GARRE1, GDAP2, GFOD1, GK, GNAI1, GNPDA2, GPD2, GPR180, GYPA, HAS2, HELZ, HPS3, HYCC1, IFI44L, IKBKE, IL18R1, IL2RA, IL6ST, INPP4B, INTS2, IPMK, ISCA2, JAM2, KAT2B, KCTD18, KLHDC1, KLHL28, LANCL1, LATS1, LCLAT1, LMAN1, LOX, LRIF1, LRRC28, LTN1, LYRM7, MAP4K3, MASTL, MBTPS2, MCPH1, MDN1, MED12L, METTL4, MGAT4A, MMRN1, MMUT, MOSPD2, MPZL2, MSMO1, MTHFD2L, MYSM1, MZT1, NEK1, NEK9, NOL10, NR4A3, NUDT3, OAS2, OTUD6A, OTUD6B, PANX1, PARP11, PDE4B, PEX3, PGM2, PGM3, PGRMC1, PHF12, PHF14, PIGK, PIGN, PIGU, PIK3CG, PLCB4, PLS3, PLSCR1, POGLUT1, POLI, POLK, PREX2, PRKCQ, PRPS2, PTPN22, RAB27B, RAB3GAP2, RAD50, RAP2A, RAPGEF2, RB1, RBIS, RBM7, RDX, RELCH, RFC3, RLIG1, RRAGB, RRP15, SAE1, SAMD9, SAMD9L, SAMSN1, SCAPER, SCOC, SEL1L, SEMA3C, SEMA7A, SENP6, SERPINA1, SERPINI1, SETD7, SGIP1, SGTB, SH3BGRL2, SLC25A24, SLC30A6, SLC35A5, SLC39A10, SLC39A9, SLC66A3, SLMAP, SMAD4, SMC4, SNAPC1, SNX16, SOCS4, SPIN4, SRFBP1, STAM, STMP1, STRADB, STXBP5, SVIP, SWT1, TAP2, TASOR2, TBC1D4, TBCK, TET1, TGFBR1, THAP5, TM2D1, TMBIM4, TMEM106B, TMEM106C, TMEM209, TMEM65, TMEM71, TMTC3, TMX3, TOGARAM1, TRANK1, TRIM59, TRMT61B, TTC5, UBASH3B, UBE2E2, UBN2, UCHL5, UGDH, UNK, USP28, UVRAG, VAMP4, VWA5A, YIPF4, YTHDF3, ZCRB1, ZNF25, ZNF280D, ZNF354C, ZNF404, ZNF516, ZNF608

Column: mmc3.xlsx-Sheet1-Unnamed_1
Genes (372): ACSM5, ACTBL2, ACTC1, ACTRT3, ACY1, ADAD2, ADAMTS7, ADAMTSL5, ADGRD2, ADRA2C, AGAP1, AGRP, ALPL, ANGPTL2, ANKK1, ANKRD53, ANKRD65, ANP32D, APLP1, ARHGEF15, ATP10B, ATP1A4, ATP2B3, ATP6V1C2, BEST3, BGN, BMP8B, BOLA2-SMG1P6, C1QL1, C1QL2, C1orf226, C20orf144, C20orf173, C2CD4A, C3AR1, CACNA1A, CACNG7, CALML4, CAMK2N2, CAPNS2, CASP5, CCDC149, CCDC85B, CCIN, CCL24, CCNB3, CCR3, CD14, CD300LG, CDC42EP2, CDH22, CDHR2, CDR2L, CEBPB, CELA1, CELF5, CEND1, CHAC1, CHGA, CHST13, CIB3, CIDEC, CLC, CLDN18, CNFN, CORO6, COX6A2, CPA5, CPN2, CPNE6, CRCT1, CRLF1, CRYBA2, CTRB2, CYP1A2, CYP2B6, CYP4F2, DBNDD2, DCAF4L2, DEFB1, DEFB126, DEXI, DHH, DIRAS1, DLGAP3, DNAH3, DNAH9, DNAJB8, DRD3, DRD4, DUSP26, DYNLT2, EHD4, ELFN1, EN2, ENHO, EPB41L4A, EPHX3, EPOP, ERVW-1, EVX1, EXOC3L2, FAM151A, FAM167B, FAM180A, FAM222A, FAM47C, FBXO17, FCGBP, FFAR1, FGF3, FIBCD1, FOXA3, FOXB1, FOXC2, FOXD3, FOXD4, FOXE3, FOXQ1, FOXS1, FSCN2, FTHL17, FZD9, GABRE, GAL3ST3, GALNT9, GALR3, GBP6, GCM2, GCNA, GDF15, GFRA4, GGTLC1, GH1, GJD3, GLIS2, GNAZ, GNG13, GP9, GPR150, GPR153, GPR156, GPR17, GPR32, GPT, GPX3, GRIN2D, GSG1, GZMH, H2AC14, H2AC17, H2BC26, HAS3, HBA1, HBG1, HBM, HBQ1, HCAR2, HCN2, HCN4, HCRT, HCRTR1, ID1, IGFALS, IGLON5, IL26, IL38, IRGC, IRX5, IVL, JUND, KCNC3, KCNH6, KCNJ13, KCNQ4, KCNV2, KIR3DL3, KISS1R, KLC3, KLHDC7B, KLHL17, KLK14, KLK3, KRT14, KRT19, KRT24, KRT6A, KRT71, KRT81, KRTAP1-3, KRTAP19-1, KRTAP4-1, KRTAP5-9, KRTAP8-1, LBX1, LCE1C, LCE1F, LCE2D, LGALS7, LGALS7B, LGR4, LINGO1, LOC102724197, LRG1, LRIT1, LRRC19, LYNX1, MAFA, MAFB, MAFG, MAT1A, MEIOB, MESP1, MEX3D, MFRP, MIF, MMP14, MMP19, MMP9, MPP2, MPPED1, MRPL34, MT1A, MT1G, MT1H, MUC3A, MUC4, MYOD1, NAA11, NHLH2, NICOL1, NKD2, NKX2-5, NNAT, NOTUM, NOXO1, NPAS1, NPAS3, NPBWR1, NPW, NYX, ODF4, OPN1LW, OR10H2, OR2H1, OR4D2, ORM1, ORM2, OSCAR, OTOF, OTUD7A, PCDHB9, PCSK1N, PDE6C, PDGFB, PERP, PHOX2A, PHYHIP, PKP3, PLEKHF1, PLSCR3, PLVAP, PM20D1, POU3F3, POU5F1, PPAN-P2RY11, PPDPF, PRB4, PRM3, PRODH, PRR18, PRSS8, PTGER1, PTTG2, PVALB, RAB36, RASD1, RCOR2, RHO, RNF151, RPL10L, RTN4RL2, S1PR2, SCAMP5, SCARF2, SCGN, SCTR, SDK1, SERPINA10, SEZ6, SFTPA1, SFTPB, SHANK1, SHISA4, SIM1, SIX5, SLC22A7, SLC34A3, SLC35E4, SLC35G5, SLC4A11, SLC5A2, SLC6A19, SLIT1, SLURP1, SOX1, SOX18, SOX8, SPACA1, SPATA31G1, SPATA46, SPDYE4, SPEM2, SPINK7, SPSB3, ST6GALNAC2, SV2B, SYN1, SYNPO, SYT15, SYT2, TAF1L, TCEAL6, TDRD10, TERT, THEM5, THY1, TIGD5, TIPE3, TMEFF2, TMEM132C, TMEM139, TMEM174, TMEM179, TMEM184A, TMEM200C, TMEM201, TMEM229A, TMEM240, TMEM37, TNNT2, TNR, TP53AIP1, TPH2, TRIM10, TRIM50, TRIM72, TSSK3, TUB, TUBB8, TWIST1, UCN2, USH1C, UTF1, VHLL, VWA5B2, WDR64, WFDC3, WNT10A, XKR3, YBX2, ZDHHC22, ZNF132, ZNF208, ZNF223, ZNF524, ZNF575, ZNF593, ZNF676, ZNF727, ZNF732, ZNF813
